Paper: PMC5130036
Gene lists read by software from the paper's tables and supplementary files (Rummagene). Names were converted to human gene symbols, whatever the organism studied; row order is not kept.

Column: oncotarget-07-40690-s004.csv--JQ1_Modulated_Genes
Genes (57): AADAT, ABCC4, ACP3, ADARB1, AKAP5, AZGP1, BRCA1, CAB39L, CDC45, CDC6, CENPN, CERK, CRISP3, DERL3, DOCK10, ELFN2, F5, FAM111B, GASK1B, GDPD5, GREB1, GRIN3A, IL1RN, KCNN2, KLK2, KLK3, L1CAM, LCP1, MAPRE2, MCCC2, MCM10, MCM5, MTHFD1L, MYBPC1, ORC1, OTULINL, PMEPA1, PTPRR, RAD51, RAD54L, RCN1, RET, RIPOR2, RRM2, SLC43A1, SLC9A3, SPOCK1, ST6GALNAC1, STX19, TFAP4, TMCC3, TMPRSS2, TRIB2, TXNIP, UHRF1, WDR76, ZNF367

Column: oncotarget-07-40690-s005.csv--MR49F_Significant_Genes; oncotarget-07-40690-s002.csv--MR49F_Significant_Genes
Genes (7): AKR1C3, CD55, LRRN1, MICAL1, SLC16A6, SPDEF, STK17B

Column: oncotarget-07-40690-s005.csv--V16D_Significant_Genes; oncotarget-07-40690-s002.csv--V16D_Significant_Genes
Genes (441): AADAT, AAK1, ABCA1, ABCA12, ABCC1, ABCC4, ABCG1, ABHD18, ABTB2, ACKR3, ACP3, ACSL3, ACTRT3, ADAM2, ADAM22, ADAM7, ADD2, ADD3, ADGRG6, ADGRV1, ADH1C, ADRA2A, ADRA2C, ADRB2, AFF3, AKAP12, ALDH1A3, ALPK2, ALPK3, AMIGO2, ANGPTL2, ANGPTL5, ANKH, ANKRD16, ANKRD29, ANKRD6, ANTXR1, APOBEC3A_B, APOM, ARHGEF3, ARMC12, ASAP3, ASRGL1, ATP11A, ATP6V0D2, ATP8A1, AZGP1, BARD1, BEND4, BICD2, BMERB1, BTG1, C1orf116, C20orf202, C6, C9orf152, CAB39L, CACHD1, CADM2, CAMK1D, CAMK2N1, CBLN2, CCDC141, CCDC83, CCNG2, CDC42EP3, CDH12, CDH26, CDYL2, CENPN, CEP126, CFAP251, CHD7, CHRDL1, CHRNA2, CHRND, CLGN, CNBD1, CNTNAP2, COL12A1, COL4A6, COL5A2, COLEC12, CPEB3, CPNE4, CRAT, CRISPLD2, CSGALNACT1, CSMD1, CTNNA2, CYRIA, CYTH1, DDC, DEFB132, DENND1B, DENND2B, DGKH, DIO1, DIPK2A, DIRAS2, DLG2, DLX1, DNAH5, DPP4, DSC1, DUSP4, EAF2, EBF3, EFCAB12, EFNB2, EGLN3, EIF4E3, ELF3, ELFN2, ELK4, ELL2, ELOVL2, ELOVL5, ELOVL7, EML6, ENC1, ERN1, ERRFI1, EXPH5, EXTL2, F2RL1, F5, FAM107A, FAM110B, FAM171B, FAM174B, FAM234B, FAM43A, FAM47E-STBD1, FAM78A, FBXO2, FGD1, FGF13, FHDC1, FKBP5, FOSB, FOXD4L3, FOXD4L6, FYRD1, FZD3, FZD5, FZD8, GABBR1, GALNT14, GALNT3, GARNL3, GASK1B, GCNT1, GCNT2, GDA, GHRHR, GLDC, GLIS2, GMNC, GNB4, GNMT, GPC6, GPR158, GPR171, GPR37, GREB1, GRIK2, GRIN3A, GUCY2D, H2BW1, HAO1, HECTD2, HERC3, HERC5, HGD, HMGCS2, HOMER2, HOXA13, HS3ST6, HS6ST2, IGF1, IGF1R, IGFBP3, IL1RN, IL4R, INHBB, INPP4B, IQGAP2, IRS1, IRS2, ISLR, JAKMIP1, JCAD, KCND2, KCNG1, KCNMA1, KCNN2, KIAA0040, KIF13B, KIF3C, KIF5C, KL, KLF4, KLF5, KLHL29, KLK2, KLK3, KRT19, KSR2, L3MBTL3, LAMA1, LAMB1, LCP1, LMO4, LPAR3, LRATD1, LRIG1, LRP1, LRRC7, LRRN1, MACIR, MAF, MAK, MALL, MALT1, MAML2, MAN1A1, MANBA, MAOA, MAP2, MAP7D3, MAP9, MATN2, MBOAT2, MCC, MICAL1, MMP16, MRAS, MTMR9, MYBPC1, MYH15, MYLK, MYNN, MYO1B, MYOF, MYRIP, NAALAD2, NAIP, NAV3, NCOA3, NCOA7, NDFIP2, NDRG1, NEDD9, NFATC4, NINL, NIPSNAP3A, NKX3-1, NLRC5, NNMT, NOTCH3, NR3C2, NR4A1, NRXN1, NRXN3, NTNG1, NXPE3, OAT, OCLN, OPRK1, OR2H2, OSR2, OTULIN, OTULINL, PABPC1L2B, PABPC5, PAGE4, PALD1, PARD3B, PCED1B, PDE9A, PER1, PHC1, PHOX2B, PIANP, PIGZ, PIK3AP1, PIK3IP1, PKNOX2, PLCH1, PLD1, PLEKHG2, PLG, PLK2, PLPPR1, PMEPA1, PNMA1, POU2AF3, PPFIBP1, PPFIBP2, PRAG1, PRKCH, PRSS23, PSD3, PTGER4, PTPRJ, PTPRM, PTPRR, PUS10, RAB27B, RAB3B, RALGPS1, RARB, RASSF5, RBM24, REEP1, REPS2, RFX3, RHOU, RNF144B, RNF19A, RNF43, RORC, RTN4RL1, S1PR3, SALL2, SAMD11, SANBR, SDC4, SDK2, SDR9C7, SELENOP, SEMA3C, SEMA6A, SEMA6B, SEMA6D, SERPINE2, SERTAD4, SESN1, SGK3, SH3PXD2A, SH3RF3, SI, SLAMF8, SLC15A2, SLC16A6, SLC26A2, SLC2A12, SLC2A3, SLC30A10, SLC38A4, SLC38A9, SLC41A1, SLC41A2, SLC45A3, SLC4A8, SLC6A20, SLCO2A1, SLFN5, SLIT1, SLITRK3, SMAD3, SMPDL3A, SNAI2, SOCS2, SOWAHB, SOX4, SOX9, SPATA46, SPDEF, SPOCK1, SQOR, SRCIN1, SSBP2, SSTR5, ST6GALNAC1, ST6GALNAC5, STK17B, STK39, STYK1, SWT1, SYCP2, SYCP3, SYNJ1, SYT6, SYTL2, SYTL3, TARP, TBC1D4, TBC1D8, TBX15, TENM1, TENT5B, TERT, TIMP2, TJP3, TM4SF1, TM4SF18, TMCC3, TMEFF2, TMEM144, TMEM164, TMEM79, TMPRSS2, TMTC2, TNFAIP8, TNFRSF9, TOX3, TPPP, TRIM2, TRIM36, TRPM8, TRPS1, TSHZ3, TTBK1, TUBA3C, TULP4, TUT7, UAP1, UGT2B15, UNC13C, UNC5B, VNN2, VWA2, VWA5B1, VWF, WDR88, WNK3, WNT5A, WSCD1, WWTR1, ZBBX, ZBTB10, ZBTB16, ZBTB24, ZBTB43, ZBTB47, ZMIZ1, ZNF385B, ZNF75D, ZNF850

Column: oncotarget-07-40690-s002.csv--Overlapping
Genes (5): LRRN1, MICAL1, SLC16A6, SPDEF, STK17B

Column: oncotarget-07-40690-s003.csv--DHT_Genes
Genes (1970): A4GALT, AADAT, AARS1, AASS, ABCA1, ABCA12, ABCB6, ABCB9, ABCC1, ABCC4, ABCC5, ABCE1, ABCF2, ABCG1, ABHD11, ABHD18, ABHD2, ABLIM2, ABR, ABTB1, ABTB2, ACAA1, ACACA, ACAD8, ACADM, ACKR3, ACLY, ACO1, ACP3, ACSL3, ACSL6, ACSM3, ACTRT3, ADAM2, ADAM22, ADAMTS1, ADAMTSL4, ADAP2, ADARB1, ADCY1, ADCY5, ADCY7, ADCY9, ADD3, ADGRA2, ADGRB2, ADGRV1, ADRA1A, ADRA2A, ADRA2C, ADRB1, AEN, AFF1, AFF3, AGAP4, AGO4, AGPAT2, AGPAT5, AHCY, AHCYL2, AHNAK2, AHSA1, AIDA, AK2, AK5, AKAP1, AKAP12, AKAP5, AKR1A1, AKT3, ALCAM, ALDH18A1, ALDH1A3, ALDH1B1, ALDH6A1, ALDOC, ALG2, ALG3, ALOX15, ALPK3, AMACR, AMD1, ANG, ANK3, ANKH, ANKRD13A, ANKRD16, ANKRD17, ANKRD29, ANKRD50, ANKRD6, ANKS1B, ANKZF1, ANLN, ANP32E, ANTXR1, ANXA5, AP1B1, APBA1, APBB1, APC, APCDD1, APEX2, APIP, APLN, APOL2, APPBP2, ARF1, ARF4, ARFGEF3, ARFIP2, ARHGAP1, ARHGAP10, ARHGAP26, ARHGAP29, ARHGAP42, ARHGAP6, ARHGEF11, ARHGEF17, ARHGEF25, ARHGEF40, ARHGEF6, ARID5B, ARL15, ARMC12, ARMC6, ARNT2, ARRB1, ARRDC1, ARRDC3, ARSG, ARX, ASAH1, ASAP2, ASAP3, ASCC3, ASF1B, ASIC1, ASNS, ASPH, ATAD2, ATAD3A, ATG101, ATG3, ATMIN, ATP10A, ATP10D, ATP11A, ATP1A1, ATP1A3, ATP1B1, ATP2B1, ATP8A1, ATP8B2, ATXN1, ATXN7L1, AURKB, AUTS2, AZGP1, B2M, B4GALT1, BACE1, BAHCC1, BAIAP2, BAMBI, BARD1, BBX, BCAM, BCCIP, BCL2L1, BCL7A, BCOR, BCORL1, BEND4, BLM, BLOC1S6, BLTP3B, BMERB1, BMF, BMP1, BMP8B, BMPR1A, BOP1, BRCA1, BRCA2, BRIP1, BROX, BTBD8, BTG2, BTN2A2, BUB1B, C12orf75, C14orf132, C16orf46, C1QTNF3, C1QTNF6, C1R, C1orf115, C1orf116, C1orf21, C21orf58, C2orf76, C3orf70, C9orf152, CAB39L, CABLES1, CACNA2D2, CACNB1, CACNB2, CACNB3, CAD, CADM2, CADPS2, CALD1, CALU, CAMK1D, CAMK2B, CAMK2N1, CAMKK1, CAMKK2, CANT1, CANX, CAPN5, CAPRIN2, CAPZB, CARF, CARMIL1, CARS1, CASKIN1, CASP7, CATSPERQ, CAVIN1, CBFA2T2, CBLB, CBLL1, CBLN2, CBX2, CCDC14, CCDC28B, CCDC57, CCDC69, CCDC80, CCDC85A, CCDC86, CCM2, CCNA2, CCNG2, CCT5, CCT6A, CD151, CD200, CD2AP, CD320, CD59, CD82, CD83, CDC25A, CDC42EP2, CDC42EP3, CDC42SE1, CDC42SE2, CDC45, CDC6, CDC7, CDCA4, CDCA5, CDCA7, CDK1, CDK17, CDK2, CDK8, CDON, CDR2L, CDT1, CDYL2, CEBPA, CEBPD, CELSR2, CEND1, CENPI, CENPK, CENPN, CENPU, CEP55, CEP83, CERK, CFAP97, CFD, CGN, CHAC1, CHAF1A, CHD7, CHEK1, CHEK2, CHKA, CHORDC1, CHRDL1, CHRNA3, CHST15, CHST2, CIB2, CILK1, CKAP2, CKAP4, CKB, CKS1B, CLCN5, CLDN8, CLGN, CLIP2, CLN6, CLSPN, CLSTN3, CLUH, CLUL1, CMC2, CMTM8, CNDP2, CNKSR2, CNOT12, CNPY3, CNTN4, CNTNAP2, COL12A1, COL16A1, COL1A1, COL4A5, COL6A1, COL6A2, COLEC12, COPG1, COPS3, COQ8A, CORO1B, CORO2A, COX18, CPEB2, CPEB3, CPNE3, CPNE4, CRACR2B, CREB3L2, CREB3L4, CRISP3, CRISPLD2, CRMP1, CRTC3, CSK, CSNK1A1, CSRNP2, CTBP1, CTNND2, CTPS1, CTSH, CTTN, CTTNBP2NL, CYB561A3, CYB5A, CYP2U1, CYREN, CYSTM1, CYTH1, CYTH3, DAB1, DAB2IP, DACH1, DACT3, DAP, DAPK2, DBF4, DBI, DCAF1, DCAF6, DCBLD2, DCLK2, DCLRE1B, DCXR, DDAH1, DDC, DDIAS, DDX10, DDX11, DDX21, DDX31, DDX39A, DEFB132, DEGS2, DENND11, DENND1B, DENND2B, DENND5B, DEPDC1, DEPTOR, DERL3, DESI1, DHCR24, DHCR7, DHODH, DHRS13, DIAPH2, DIAPH3, DIPK2A, DIPK2B, DKC1, DLG2, DNAAF9, DNAH5, DNAH7, DNAJB9, DNAJC10, DNAJC25, DNAJC3, DNASE2B, DNM1L, DNM2, DNM3, DNMT1, DOCK10, DOCK5, DOK4, DOK6, DPH2, DPY19L4, DPYSL2, DPYSL5, DRAM1, DSCC1, DSEL, DSP, DST, DTL, DUS1L, DUSP10, DUSP16, DUSP22, DUSP4, DUSP5, DYNLL2, E2F1, E2F7, E2F8, EAF2, EBF2, EBF3, EBNA1BP2, EBP, ECHDC2, ECI2, EDEM2, EEF2K, EEIG2, EEPD1, EFCAB12, EFHD1, EFNB1, EFR3B, EGLN3, EHBP1L1, EHD3, EHF, EIF1AX, EIF2S1, EIF3B, EIF3J, EIF3M, EIF4E3, EIF4EBP1, EIF4G1, EIF5A, EIF5B, ELF2, ELF3, ELFN2, ELK4, ELL2, ELOVL5, ELOVL6, ELOVL7, ELP4, EMB, EML1, EML5, EML6, EMP2, ENDOD1, ENHO, ENO1, ENO2, ENTREP2, EPAS1, EPB41L2, EPHA1, EPHA2, EPHA4, EPHA7, EPHB3, EPHB6, EPHX1, EPM2A, EPN2, EPS8, ERBB2, ERC2, ERCC6L, ERGIC1, ERGIC2, ERN1, ERP44, ERRFI1, ESCO2, ESPL1, ESRP2, ETFB, EVA1B, EXO1, EXOSC2, EXOSC3, EXPH5, EXTL1, F5, F8, FAAH, FADS1, FADS2, FAM110C, FAM111B, FAM13A, FAM149A, FAM161B, FAM171A2, FAM174A, FAM174B, FAM177A1, FAM20C, FAM217B, FAM222A, FAM234B, FAM53C, FAM78A, FANCI, FARSB, FASN, FAXDC2, FBLN2, FBXL16, FBXL2, FBXL7, FBXO2, FBXO31, FBXO38, FBXO5, FBXO9, FBXW11, FBXW2, FCHSD2, FDFT1, FDPS, FDXR, FECH, FEN1, FGD1, FGD4, FGF13, FGFR2, FGFRL1, FHOD3, FICD, FKBP5, FKBP9, FLAD1, FLT3, FMNL1, FMNL3, FN1, FNBP1, FNBP1L, FNDC5, FOLH1, FOS, FOXD1, FOXD4, FOXN3, FRK, FRMD3, FRMD5, FRY, FSCN1, FSD1L, FTSJ1, FUCA1, FUT8, FXYD3, FYRD1, FZD3, FZD5, FZD8, G3BP2, GAB1, GAD1, GADD45G, GALK2, GALNT10, GALNT14, GALNT3, GALNT7, GAREM1, GART, GAS6, GASK1B, GATA2, GATAD2A, GCDH, GCH1, GCLC, GCNT1, GCSH, GDPD1, GDPD5, GFM1, GFPT1, GFPT2, GGCT, GINS1, GINS2, GINS4, GLB1L2, GLCCI1, GLCE, GLDC, GLIS2, GLRB, GLRX2, GLUD1, GLUL, GLYATL1, GLYATL2, GMIP, GMNC, GMNN, GMPPA, GMPPB, GMPR, GMPS, GNAO1, GNL2, GNMT, GNPNAT1, GOLGA4, GOLGA5, GOLIM4, GORASP2, GOT1, GPAT4, GPC1, GPC4, GPER1, GPM6B, GPR160, GPR176, GPR63, GPRIN2, GPT2, GRAMD4, GRB10, GREB1, GRHL2, GRIK1, GRIN3A, GRK6, GRPEL2, GSPT1, GSR, GSTA1, GSTA4, GTF3A, GUCY1A1, GXYLT2, H2AX, HACD1, HACD3, HAP1, HAUS7, HAUS8, HAX1, HBEGF, HDAC5, HDGF, HDLBP, HEBP1, HEBP2, HECTD2, HELZ2, HERC3, HERC5, HERPUD1, HID1, HILPDA, HIVEP2, HIVEP3, HJURP, HK1, HK2, HLF, HM13, HMG20B, HMGCR, HMGCS1, HMGCS2, HMGXB3, HMMR, HNRNPAB, HNRNPF, HOMER2, HOXB13, HOXC13, HOXC5, HOXC9, HPGD, HS6ST2, HSD17B4, HSD3B7, HSP90B1, HSPA13, HSPA4L, HSPA5, HSPA8, HSPA9, HSPD1, HSPH1, HTR7, HTRA1, HUNK, HYOU1, IARS1, ICA1L, ICAM3, IDH1, IDS, IER5L, IFIH1, IFNGR2, IFRD2, IFT57, IGF1R, IGIP, IGSF3, IL13RA1, IL17RD, IL1RAP, IL1RN, IL27RA, IL4R, IL6R, IL6ST, ILF2, IMP3, IMPA1, IMPA2, IMPDH1, INCENP, INHBB, INSIG1, INSIG2, INTS10, INTS8, IPO4, IQCB1, IQGAP1, IQGAP2, IQGAP3, IQUB, IRF1, IRF2BPL, IRS2, IRX2, ISCA1, ISG20L2, ISM2, ISOC2, ITGA3, ITGA5, ITGAV, ITM2C, IYD, JADE1, JAG1, JAK2, JAKMIP1, JAM3, JARID2, JCAD, JMY, KALRN, KATNB1, KCNG1, KCNH3, KCNJ2, KCNK5, KCNMA1, KCNN2, KCTD17, KCTD21, KCTD3, KCTD9, KDELR2, KDM4A, KDM4B, KDM6A, KHDRBS3, KIAA0319, KIF12, KIF13B, KIF15, KIF18B, KIF22, KIF24, KIF3C, KIF4A, KIF5B, KIF5C, KLF15, KLF16, KLF5, KLF8, KLHDC4, KLHL13, KLHL24, KLHL29, KLHL32, KLHL42, KLHL8, KLK2, KLK3, KLK4, KMT2C, KNDC1, KNSTRN, KNTC1, KPNA1, KPNA2, KPNB1, KRABD2, KRT18, KRT8, KSR2, L1CAM, L3MBTL3, LAD1, LAMA1, LAMA3, LAMB1, LAMB2, LAMC1, LAPTM4B, LARP1B, LASP1, LCP1, LDHA, LDLR, LDLRAD3, LDOC1, LETM1, LGALS8, LHFPL2, LIFR, LIMCH1, LIN7B, LMAN1, LMAN2L, LMO4, LMO7, LMX1B, LNX2, LOX, LPAR3, LPCAT2, LPCAT4, LPIN3, LPXN, LRATD1, LRIG1, LRP1, LRRC57, LRRC59, LRRC75A, LRRC8C, LRRFIP1, LRRFIP2, LRRN1, LRRTM3, LSM12, LSS, LTBP1, LTBP2, LTN1, LTV1, LUZP2, LYAR, LYPD6, LYPD6B, LYPLAL1, LYST, MACIR, MAD2L1, MAF, MAGI3, MAK, MAK16, MALT1, MAN1A1, MAN1C1, MAN2A2, MANBA, MANEA, MANF, MAOA, MAP2, MAP2K4, MAP3K12, MAP3K6, MAP3K8, MAP7D1, MAP9, MAPK1IP1L, MAPK6, MAPRE2, MARCHF3, MARCKS, MARK1, MARS2, MARVELD2, MAST4, MATN2, MAZ, MB, MBD2, MBNL1, MBOAT2, MCC, MCCC2, MCEE, MCF2L, MCFD2, MCM10, MCM2, MCM3, MCM4, MCM5, MCM6, MCM7, MCM8, MCTP1, MCU, MECOM, MEF2C, MELK, MESD, METTL8, MGAT4A, MGLL, MICAL1, MICOS10, MICU1, MID2, MIPEP, MIS18BP1, MISO1, MKI67, MLEC, MLH1, MLPH, MLXIPL, MMAB, MMACHC, MMD, MMP16, MNMIP1, MNS1, MOB3C, MORC3, MORC4, MORF4L2, MPC2, MPHOSPH10, MPHOSPH9, MPST, MPV17L2, MPZL1, MRPL17, MRPL42, MRPS18A, MRPS26, MRTO4, MSI2, MSRB3, MSX2, MT2A, MTA2, MTARC2, MTDH, MTHFD1, MTHFD1L, MTHFD2, MTHFR, MTMR2, MTMR9, MTOR, MTR, MTRFR, MTSS1, MTURN, MVB12B, MVK, MX1, MXD3, MYBBP1A, MYBL1, MYBL2, MYBPC1, MYC, MYCBP2, MYDGF, MYL12A, MYLIP, MYLK, MYNN, MYO15B, MYO19, MYO1C, MYO6, MYRIP, MYT1, NAA15, NABP1, NACC2, NAIP, NAMPT, NANS, NAP1L2, NAP1L3, NAPEPLD, NAT1, NAT10, NATD1, NAV1, NBEA, NCAM1, NCAM2, NCAPD3, NCAPG, NCAPG2, NCAPH, NCEH1, NCOA2, NCOA3, NCOA7, NDC80, NDFIP2, NDRG1, NDUFAF2, NDUFAF4, NDUFB4, NEDD4, NEDD4L, NEK1, NEXMIF, NFASC, NFAT5, NFATC1, NFATC2, NFIB, NFKB1, NFKBIA, NFKBIZ, NFRKB, NFX1, NHERF2, NHS, NINL, NIPAL1, NIPSNAP3A, NKAIN3, NKD2, NKX3-1, NLN, NLRC5, NLRX1, NME1, NNMT, NOL4L, NOL6, NOLC1, NOP14, NOP16, NOP2, NOP56, NOP58, NOS1, NOTCH3, NOVA1, NPC1, NPM1, NPTN, NPTXR, NR2C2AP, NR4A1, NREP, NRG3, NRP1, NRXN2, NSG1, NSMAF, NT5DC3, NTMT1, NUAK1, NUCKS1, NUCLEOLIN, NUF2, NUP58, NUP93, NUP98, NXN, OCLN, ODAD3, ODC1, OGDHL, OLA1, OPRK1, OPTN, ORC1, ORC5, ORC6, OSBP, OSBPL5, OSBPL7, OSR2, OSTC, OTUD3, OTUD7B, OTULIN, OTULINL, P3H2, P4HA1, P4HB, P4HTM, PA2G4, PABPC5, PACS1, PACSIN2, PAICS, PAK1IP1, PAQR5, PARG, PARM1, PARP2, PARVA, PASK, PAX1, PBLD, PBX1, PBXIP1, PC, PCBD2, PCDH11X, PCDH11Y, PCDH19, PCDH20, PCDHGA8, PCK2, PCNA, PCOLCE, PCTP, PCYT2, PDCD11, PDGFA, PDGFC, PDIA3, PDIA4, PDIA5, PDIA6, PDK1, PDLIM2, PDS5B, PDXDC1, PDZRN3, PEA15, PEG10, PEG3, PELI1, PELI2, PER1, PES1, PEX10, PGAM5, PGD, PGM2L1, PGM3, PGPEP1, PHC1, PHF12, PHF6, PHF8, PHKA1, PHLDA3, PHLPP1, PIAS1, PIGW, PIGZ, PIK3AP1, PIK3C2B, PIK3CB, PIK3CD, PIK3IP1, PIK3R3, PIMREG, PINK1, PITPNB, PITPNC1, PITPNM3, PITX1, PKIB, PKMYT1, PKN3, PKNOX2, PKP4, PLA2G2A, PLCD3, PLCG2, PLD1, PLEKHA2, PLEKHA6, PLEKHG3, PLEKHG5, PLEKHH1, PLK2, PLK3, PLK4, PLOD3, PLPP1, PLPP5, PLPP6, PLPPR1, PLS1, PLS3, PLXDC1, PLXDC2, PLXNA2, PMAIP1, PMEPA1, PMM2, PMS2, PNKD, PNMA2, PNO1, PNPT1, POLA1, POLA2, POLQ, POLR1F, POLR2D, POLR3E, POLR3GL, POMT2, POP1, POU2F1, PPAT, PPFIA2, PPFIBP1, PPFIBP2, PPIB, PPID, PPIF, PPP1CB, PPP1R14C, PPP1R3B, PPP2R2A, PPP2R5A, PPP6R3, PPRC1, PRAG1, PRDX4, PRDX6, PREB, PREX1, PRKAR2B, PRKCA, PRKCE, PRKCH, PRKD1, PRMT5, PRMT9, PROM2, PROS1, PRR15L, PRRC1, PRSS23, PSCA, PSD, PSD3, PSD4, PSMA6, PSMB2, PSMC3IP, PSMD5, PSMG1, PSPH, PTGER4, PTGES3, PTMA, PTP4A1, PTPN1, PTPN12, PTPN13, PTPN14, PTPN18, PTPN21, PTPRJ, PTPRM, PTPRR, PTPRS, PTPRU, PTRH2, PUM3, PURA, PUS1, PUS3, PWP1, PWWP3B, PXYLP1, PYCR1, PYCR3, PYGL, PYROXD2, QSOX1, QSOX2, RAB12, RAB29, RAB3B, RAB4A, RAB6B, RABEP2, RACGAP1, RAD51, RAD51AP1, RAD54B, RAD54L, RAI14, RAI2, RALB, RALBP1, RALGPS1, RANGAP1, RAP2B, RAPH1, RARB, RASA4, RASAL2, RASL11A, RASSF2, RASSF3, RASSF4, RASSF5, RASSF8, RAVER2, RBFA, RBMXL1, RBPMS, RCAN2, RCC1, RCN1, RDH10, REEP1, RELL1, REPS1, RET, RETREG1, RFC1, RFC3, RFC4, RFWD3, RFX7, RGL1, RGMB, RGS17, RHBDL2, RHOU, RILP, RILPL2, RIMKLA, RIMS1, RIMS3, RIMS4, RIOX2, RIPOR2, RNASE4, RNF103, RNF144A, RNF144B, RNF19A, RNF4, ROR1, RPF2, RPN1, RPS6KA3, RRBP1, RREB1, RRM2, RRP1, RRP12, RRP9, RRS1, RSL24D1, RTL5, RTN1, RTN4R, RTN4RL1, RUMY2, RUNDC3B, RUNX1, RUSC1, RUVBL1, S100A11, S1PR3, SALL2, SAMD11, SAMD4A, SAMD5, SAMHD1, SAPCD2, SASH1, SASS6, SAT1, SATB2, SAYSD1, SCAI, SCAMP5, SCAP, SCARA3, SCARF1, SCN1B, SCN8A, SCNN1D, SCRN1, SCYL2, SDC2, SDC4, SDF2L1, SDK1, SDK2, SEC11C, SEC13, SEC23B, SEC24B, SEC24C, SEC24D, SEC61A1, SEC61B, SEC63, SELENBP1, SELENOP, SELENOS, SELENOT, SEMA4A, SEMA4B, SEMA6A, SEMA6C, SEMA7A, SEPTIN11, SEPTIN3, SEPTIN6, SERINC3, SERINC5, SERP1, SERPINI1, SESN1, SESN3, SETD7, SFMBT2, SFRP1, SFXN2, SGCB, SGK1, SGMS1, SGO1, SGPL1, SGSM1, SH3KBP1, SH3PXD2A, SHANK2, SHC1, SHC2, SHC3, SHCBP1, SHMT2, SHROOM3, SI, SIDT2, SIK1, SIRT1, SKA3, SKAP2, SLAIN2, SLBP, SLC10A7, SLC12A4, SLC12A6, SLC15A2, SLC16A2, SLC16A6, SLC19A1, SLC1A5, SLC22A17, SLC22A23, SLC24A3, SLC24A4, SLC25A10, SLC25A13, SLC25A25, SLC25A28, SLC25A33, SLC25A35, SLC25A37, SLC26A2, SLC29A2, SLC2A1, SLC2A12, SLC2A13, SLC2A6, SLC30A3, SLC30A4, SLC35A5, SLC35E4, SLC35F2, SLC36A1, SLC39A10, SLC39A4, SLC39A6, SLC41A1, SLC43A1, SLC43A2, SLC44A1, SLC44A5, SLC45A3, SLC4A4, SLC4A7, SLC4A8, SLC67A2, SLC71A2, SLC7A1, SLC7A11, SLC7A8, SLC9A1, SLC9A3, SLC9A7, SLCO3A1, SLCO5A1, SLFN5, SLIT1, SLIT3, SMAD3, SMAD7, SMARCC1, SMARCD3, SMC1A, SMC2, SMN1, SMPD2, SMS, SNAP23, SNAP47, SNAPC2, SNAPC5, SND1, SNRPA, SNRPA1, SNTA1, SNU13, SNX21, SNX24, SNX25, SNX29, SNX30, SNX7, SOBP, SOCS2, SORBS1, SORBS3, SORD, SORL1, SOWAHB, SOX4, SOX8, SP6, SPATA13, SPATA20, SPATA6, SPATS2, SPCS3, SPDEF, SPECC1L, SPIN3, SPIRE1, SPOCK1, SPON2, SPRING1, SPRY4, SPTB, SPTBN1, SPTLC3, SQOR, SRCIN1, SREBF2, SRFBP1, SRGAP2, SRGAP3, SRM, SRMS, SRP19, SRP72, SRPK1, SRPRA, SRPRB, SRPX, SSR1, SSR2, SSR3, ST3GAL1, ST3GAL5, ST6GAL1, ST6GALNAC1, ST6GALNAC6, ST7, STARD13, STBD1, STC2, STIL, STK17B, STK39, STK40, STMN1, STMN3, STOX1, STRC, STT3A, STUM, STX19, STXBP1, STXBP5L, STXBP6, STYK1, STYX, SUN2, SURF4, SUSD2, SUSD4, SUSD5, SUSD6, SUV39H1, SUV39H2, SVIL, SYNCRIP, SYNE1, SYNGR1, SYNGR2, SYNGR3, SYNJ1, SYNM, SYNPO, SYT15, SYT4, SYT9, SYTL1, SYTL2, SYVN1, TACC3, TAPT1, TARS1, TASP1, TBC1D10C, TBC1D15, TBC1D16, TBC1D30, TBC1D8, TBL1Y, TBL2, TCAF1, TCAF2, TCEA2, TCOF1, TCP11L2, TDRKH, TEF, TENM1, TES, TESK2, TET2, TEX2, TEX264, TFAP4, TG, TGFA, THRAP3, THRB, THUMPD1, THYN1, TICRR, TIMELESS, TIMM17A, TIMM23, TIMM8A, TIMP2, TIPARP, TLCD2, TLCD3A, TLCD4, TLE1, TLE2, TLE3, TLL2, TM7SF2, TM7SF3, TMA16, TMCC2, TMCC3, TMED2, TMED3, TMED9, TMEFF2, TMEM109, TMEM120B, TMEM121, TMEM131L, TMEM138, TMEM140, TMEM144, TMEM14C, TMEM158, TMEM164, TMEM181, TMEM184C, TMEM192, TMEM201, TMEM214, TMEM229B, TMEM266, TMEM268, TMEM38B, TMEM39A, TMEM41A, TMEM44, TMEM51, TMEM59, TMEM59L, TMEM65, TMEM74B, TMEM79, TMEM87B, TMEM8B, TMEM97, TMEM98, TMOD1, TMOD2, TMPO, TMPRSS2, TMSB4X, TMTC1, TMTC2, TNFAIP8, TNFRSF10A, TNFRSF10B, TNFRSF10D, TNFRSF19, TNFSF15, TNIK, TOE1, TONSL, TOP3A, TOX3, TP53INP1, TPCN1, TPD52, TPM1, TPPP, TPRKB, TPST1, TPX2, TRAM1, TRAPPC6B, TRERF1, TRIB1, TRIB2, TRIM11, TRIM14, TRIM24, TRIM36, TRIM45, TRIM46, TRIM5, TRIM7, TRIO, TRIP13, TRMT10C, TRMT61A, TRPC1, TRPM2, TRPM4, TRPS1, TSC22D1, TSC22D3, TSHZ3, TSKU, TSPOAP1, TSR1, TTC13, TTC9, TTF2, TTK, TTLL12, TTLL6, TTN, TUBA1B, TUBA1C, TUBA3D, TUBB4A, TUBG1, TUFT1, TULP4, TUT7, TXNDC11, TXNDC12, TXNDC17, TXNIP, TYMS, UAP1, UBA7, UBE2E2, UBE2G1, UBE2J1, UBE2N, UBE2T, UBIAD1, UBP1, UBQLN4, UBXN8, UCHL3, UCHL5, UCK2, UFL1, UGDH, UGT2B11, UHRF1, UMPS, UNC13C, UNC5A, UNC5B, UNC80, UNG, URB1, USO1, USP10, USP11, USP33, USP54, USP7, UTP11, UTP14A, UTP15, UTP23, UTP25, VASH1, VAV3, VCL, VDAC1, VEGFA, VGLL4, VKORC1L1, VLDLR, VMP1, VOPP1, VPS13B, VPS26B, VPS37B, VPS37D, VPS54, VRK1, VSIG10, VWA2, WARS1, WARS2, WASHC3, WDFY2, WDR3, WDR43, WDR55, WDR62, WDR76, WDR91, WFS1, WIPI1, WLS, WNK2, WNT5A, WSCD1, WWC1, WWP2, XPO6, XRCC2, YARS1, YDJC, YIPF1, YPEL2, ZBED3, ZBTB1, ZBTB10, ZBTB16, ZBTB24, ZBTB25, ZBTB34, ZBTB38, ZBTB43, ZBTB47, ZC3H12B, ZDHHC17, ZDHHC3, ZDHHC9, ZFAND3, ZFP37, ZFTA, ZMAT1, ZMIZ1, ZMYND15, ZNF117, ZNF18, ZNF211, ZNF217, ZNF239, ZNF365, ZNF367, ZNF385B, ZNF462, ZNF467, ZNF471, ZNF503, ZNF511, ZNF514, ZNF518B, ZNF554, ZNF589, ZNF598, ZNF622, ZNF624, ZNF629, ZNF641, ZNF652, ZNF695, ZNF697, ZNF703, ZNF704, ZNF706, ZNF709, ZNF761, ZNF841, ZNG1A, ZPR1, ZSCAN30, ZSCAN31, ZSWIM5, ZWILCH, ZWINT, ZYX

Column: oncotarget-07-40690-s003.csv--ENZ_DHT_Overlap
Genes (349): AADAT, ABCA1, ABCC4, ABCG1, ABHD2, ABTB2, ACACA, ACKR3, ACP3, ACSL3, ACSM3, ACTRT3, ADARB1, ADRA2C, AEN, AFF3, AKAP1, AKAP5, ALCAM, ANKH, ANLN, APEX2, ARID5B, ATAD2, ATP1B1, ATP2B1, AZGP1, BAHCC1, BAMBI, BLM, BMF, BRCA1, BRCA2, BRIP1, C1QTNF3, C1QTNF6, C1orf116, C1orf21, CAB39L, CAD, CAMK2N1, CAMKK2, CBLN2, CCDC80, CCNG2, CDC42EP3, CDC45, CDC6, CDCA7, CDK1, CDK17, CDK2, CENPK, CENPN, CERK, CHEK1, CILK1, CLGN, CLSPN, CNDP2, CNKSR2, COQ8A, CPNE4, CRISP3, CTPS1, CTTNBP2NL, CYB561A3, DAPK2, DDIAS, DDX21, DEGS2, DENND1B, DEPDC1, DERL3, DHCR24, DIPK2B, DOCK10, DUSP4, DUSP5, E2F1, E2F7, EAF2, EBF2, ECI2, ELF3, ELFN2, ELK4, ELL2, ELOVL5, ELOVL7, EMP2, EPAS1, EPHA7, ERBB2, ERCC6L, ESCO2, ETFB, EXO1, EXOSC2, EXTL1, F5, FAM111B, FAM13A, FAM174B, FANCI, FEN1, FKBP5, FOXN3, FYRD1, GALNT3, GALNT7, GASK1B, GCLC, GCNT1, GDPD5, GFPT2, GINS1, GINS2, GINS4, GLYATL2, GMNC, GMNN, GRB10, GREB1, GRIN3A, GUCY1A1, HBEGF, HERC3, HERC5, HILPDA, HK2, HMGCS2, HMGXB3, HOMER2, HOXC13, HOXC9, HPGD, IARS1, IDH1, IFT57, IGF1R, IL1RN, IRF1, IRF2BPL, KALRN, KCNG1, KCNK5, KCNMA1, KCNN2, KIF22, KIF5B, KLF15, KLK2, KLK3, KLK4, KNSTRN, KNTC1, L1CAM, LCP1, LHFPL2, LMX1B, LPAR3, LPXN, LRATD1, LRIG1, LRRN1, MACIR, MAD2L1, MALT1, MAP2, MAPRE2, MATN2, MBOAT2, MCCC2, MCM10, MCM2, MCM3, MCM4, MCM5, MCM6, MCM7, MCM8, MECOM, MEF2C, MKI67, MNS1, MPC2, MPHOSPH9, MTHFD1, MTHFD1L, MTHFD2, MYBPC1, MYLK, MYRIP, MYT1, NABP1, NACC2, NAPEPLD, NCAPD3, NCAPG, NCOA3, NCOA7, NHS, NKX3-1, NNMT, NOP16, OCLN, OPRK1, ORC1, ORC5, ORC6, OTULINL, PARM1, PBX1, PCDH11X, PCNA, PDIA5, PDK1, PELI1, PELI2, PIK3R3, PLA2G2A, PLD1, PLEKHA2, PLK4, PLPP1, PLPP6, PMAIP1, PMEPA1, POLA2, PPFIBP1, PPFIBP2, PPP2R2A, PPRC1, PRDX6, PREX1, PSPH, PTPN21, PTPRJ, PTPRM, PTPRR, RAB29, RAB3B, RAD51, RAD51AP1, RAD54B, RAD54L, RALB, RASL11A, RASSF3, RCN1, RET, RFC3, RHOU, RIPOR2, RPS6KA3, RRM2, SDC4, SDK2, SEC24D, SELENBP1, SELENOT, SEMA6A, SERINC3, SERINC5, SERPINI1, SESN3, SFXN2, SHCBP1, SHROOM3, SI, SLC10A7, SLC15A2, SLC25A37, SLC2A12, SLC35F2, SLC36A1, SLC39A6, SLC41A1, SLC43A1, SLC44A1, SLC45A3, SLC4A4, SLC4A8, SLC7A1, SLC7A11, SLC9A3, SLIT3, SMS, SORD, SORL1, SOWAHB, SPATA13, SPOCK1, SRGAP2, ST3GAL1, ST3GAL5, ST6GALNAC1, STC2, STK39, STUM, STX19, STYK1, SYNJ1, SYTL2, TCOF1, TCP11L2, TENM1, TFAP4, THRB, TICRR, TLE3, TMCC3, TMEFF2, TMEM144, TMEM38B, TMEM97, TMPO, TMPRSS2, TNFRSF19, TRIB1, TRIB2, TRIM36, TRIP13, TSHZ3, TULP4, TXNIP, UHRF1, UNC5A, UNG, UTP25, VPS54, VSIG10, VWA2, WDR76, WNT5A, ZBTB10, ZBTB16, ZBTB24, ZBTB34, ZBTB43, ZMIZ1, ZNF217, ZNF239, ZNF367, ZNF385B, ZNF695, ZWILCH, ZWINT

Column: oncotarget-07-40690-s003.csv--ENZ_Genes
Genes (386): AADAT, ABCA1, ABCC4, ABCG1, ABHD2, ABTB2, ACACA, ACKR3, ACP3, ACSL3, ACSM3, ACTRT3, ACVR1C, ADARB1, ADRA2C, AEN, AFF3, AKAP1, AKAP5, ALCAM, ANKH, ANLN, APEX2, ARG2, ARID5B, ATAD2, ATF4, ATP1B1, ATP2B1, AZGP1, BAHCC1, BAMBI, BLM, BMF, BRCA1, BRCA2, BRIP1, C1QTNF3, C1QTNF6, C1orf116, C1orf21, CAB39L, CAD, CAMK2D, CAMK2N1, CAMKK2, CBLN2, CCDC80, CCNG2, CDC42EP3, CDC45, CDC6, CDCA7, CDK1, CDK17, CDK2, CDKN2B, CENPK, CENPN, CERK, CHEK1, CILK1, CLGN, CLSPN, CNDP2, CNKSR2, COQ8A, CPNE4, CRISP3, CTPS1, CTTNBP2NL, CYB561A3, CYRIA, DAPK2, DDIAS, DDX21, DEGS2, DENND1B, DEPDC1, DERL3, DHCR24, DIPK2B, DOCK10, DUSP4, DUSP5, E2F1, E2F7, EAF2, EBF2, ECI2, EDA, EFNB2, ELAVL2, ELF3, ELFN2, ELK4, ELL2, ELOVL5, ELOVL7, EMP2, EPAS1, EPHA7, ERBB2, ERCC6L, ESCO2, ETFB, EXO1, EXOSC2, EXTL1, F5, FAM111B, FAM13A, FAM174B, FANCI, FEN1, FKBP5, FOSL2, FOXN3, FYRD1, GALNT18, GALNT3, GALNT7, GASK1B, GCLC, GCNT1, GDPD5, GFPT2, GINS1, GINS2, GINS4, GLYATL2, GMNC, GMNN, GPC6, GPR158, GRB10, GREB1, GRIN3A, GUCY1A1, HBEGF, HELLS, HERC3, HERC5, HILPDA, HK2, HMGCS2, HMGXB3, HOMER2, HOXC13, HOXC9, HPGD, IARS1, IDH1, IFT57, IGF1R, IL1RN, IRF1, IRF2BPL, IRX5, KALRN, KCNG1, KCNK5, KCNMA1, KCNN2, KCTD1, KIF22, KIF5B, KLF15, KLK2, KLK3, KLK4, KNSTRN, KNTC1, L1CAM, LCP1, LHFPL2, LMX1B, LPAR3, LPXN, LRATD1, LRIG1, LRP4, LRP8, LRRN1, MACIR, MAD2L1, MALT1, MAP2, MAPRE2, MATN2, MBOAT2, MCCC2, MCM10, MCM2, MCM3, MCM4, MCM5, MCM6, MCM7, MCM8, MECOM, MEF2C, MID1, MKI67, MNS1, MPC2, MPHOSPH9, MTHFD1, MTHFD1L, MTHFD2, MYBPC1, MYLK, MYRIP, MYT1, NABP1, NACC2, NAPEPLD, NCAPD3, NCAPG, NCOA3, NCOA7, NEDD9, NHS, NKX3-1, NNMT, NOP16, OCLN, OPRK1, ORC1, ORC5, ORC6, OTULINL, PARM1, PARP9, PBX1, PCDH11X, PCNA, PDIA5, PDK1, PELI1, PELI2, PIK3R1, PIK3R3, PLA2G2A, PLD1, PLEKHA2, PLK4, PLPP1, PLPP6, PMAIP1, PMEPA1, PNMA1, POLA2, PPFIBP1, PPFIBP2, PPP2R2A, PPRC1, PRDX6, PREX1, PSPH, PTGFR, PTPN21, PTPRJ, PTPRM, PTPRR, RAB29, RAB3B, RAB6C, RAD51, RAD51AP1, RAD54B, RAD54L, RALB, RASEF, RASL11A, RASSF3, RCN1, RERE, RET, RFC3, RHOU, RIPOR2, RMI2, RPS6KA3, RRM2, SDC4, SDK2, SEC24D, SELENBP1, SELENOT, SEMA6A, SERINC3, SERINC5, SERPINI1, SESN3, SFXN2, SHCBP1, SHROOM3, SI, SKP2, SLC10A7, SLC15A2, SLC25A37, SLC2A12, SLC35F2, SLC36A1, SLC39A6, SLC41A1, SLC43A1, SLC44A1, SLC45A3, SLC4A4, SLC4A8, SLC6A9, SLC7A1, SLC7A11, SLC9A3, SLIT3, SMS, SNRK, SORD, SORL1, SOWAHB, SPATA13, SPOCK1, SRGAP2, SSBP2, ST3GAL1, ST3GAL5, ST6GALNAC1, STC2, STK39, STUM, STX19, STYK1, SYNJ1, SYTL2, TCOF1, TCP11L2, TENM1, TFAP4, TFPI, THRB, TICRR, TLE3, TMCC3, TMEFF2, TMEM144, TMEM38B, TMEM97, TMPO, TMPRSS2, TNFRSF19, TP53INP2, TRIB1, TRIB2, TRIM36, TRIP13, TSHZ3, TULP4, TXNIP, UHRF1, UNC5A, UNG, USP43, UTP25, VPS54, VSIG10, VSIG10L, VWA2, WDR76, WNT5A, XYLT1, ZBTB10, ZBTB16, ZBTB24, ZBTB34, ZBTB43, ZMIZ1, ZNF217, ZNF239, ZNF367, ZNF385B, ZNF695, ZWILCH, ZWINT

Column: oncotarget-07-40690-s006.csv--AR_signature_for_GSEA
Genes (187): ABCC4, ABHD2, ACSL3, ADARB2, AFF4, AKIRIN1, ALDH1A3, ANKRD37, ANXA2, ARMC12, ARSG, ASRGL1, ATP10A, ATP1A1, ATP1A4, ATRNL1, AUTS2, AZGP1, B3GAT1, BEND4, BMPR1B, BPNT2, CBLL1, CCDC177, CDC14B, CDC14C, CDYL2, CEBPD, CENPN, CHIA, CHKA, CHST2, CLDN12, CLDN14, CLDN8, CSGALNACT1, CTBP1, CUX2, CYP1A1, CYP2U1, DDR2, DHCR24, DNAJB9, DOCK11, DOCK8, EAF2, ECI2, ELL2, ELOVL5, ELOVL7, EMP1, ENDOD1, ERN1, ERRFI1, F2RL1, FAM153A, FGD4, FKBP5, FRK, FYRD1, FZD5, GADD45G, GIPR, GREB1, GSR, HERC3, HLA-DRB3, HOMER2, HPGD, HS3ST4, HSD17B2, IFI6, IGF1, IGF1R, IL20RA, INPP4B, KCNMA1, KLF15, KLK3, KLK4, KLK5, KRT18, KRT19, KRT72, LAMA1, LDLR, LDLRAD4, LIFR, LONRF1, LOX, LPAR3, LRCH1, LRIG1, LSS, MAF, MAK, MALT1, MAP1B, MAP7D1, MBOAT2, MFSD2A, MICAL1, MLPH, MNMIP1, MOGAT2, MPC2, MPZL1, MTMR9, MYOF, NANOGP8, NAT1, NCAPD3, NDFIP2, NDRG1, NEBL, NEK10, NFKBIA, NNMT, NOL4L, NR4A1, ODC1, OLAH, ORM1, ORM2, OTUD7B, PACS1, PDLIM5, PER1, PFKFB2, PGC, PHACTR3, PNPLA8, PPP2CB, RAB27A, RAB4A, RASD1, RHOU, RUNX1, S100A5, SASH3, SCRG1, SEC62, SGK1, SHROOM3, SLC16A6, SLC26A2, SLC26A3, SLC2A14, SLC2A3, SLC35G5, SLC38A4, SLC41A1, SLC45A3, SLITRK6, SMC4, SMOC1, SNAI2, SNTG2, SOCS2, SPDEF, SPDYA, SPINK13, SPOCK1, SPTB, ST6GALNAC1, STEAP4, STK17B, SWT1, TACC1, TBX15, TG, TGFB2, TIPARP, TMCC3, TMEM204, TMPRSS2, TNFAIP3, TPD52, TRIM36, TRIM63, TTN, TUBA3D, WIPI1, WNT7B, WWTR1, ZBTB1, ZBTB24
